Source: Rummagene, which extracts columns of genes from supplementary tables. Genes are given as human symbols even where the study used another organism, and not in the table's order.

Genes (6): C6 C2 C5 C3 C7 C4A
Column: 12864_2023_9890_MOESM1_ESM.xlsx-Table_S2_Characteristic_feature-Unnamed_11
Caption: We searched the whole potato genome sequence (PGSC_DM_v6.**1**)  Additional file 1: Table S1. The 74 StPUBs characteristics

Paper: PMC10759479
